Paper: PMC10855055
Gene lists read by software from the paper's tables and supplementary files (Rummagene). Names were converted to human gene symbols, whatever the organism studied; row order is not kept.

Column: ijms-25-01688.nxml-Table_2-Transcript
Genes (44): PNCK, SALL1, ARHGAP45, LIMD1, SEMA3G, SFXN3, BTNL9, PDZD7, PRKD3, OBSL1, S100A16, SYNPO2, DARS1, MRC2, HILPDA, EPS8L1, LEP, AFAP1, MXI1, P2RX1, DGKZ, SYDE1, NCOR2, PLIN2, FGD1, PROK1, NMUR1, NUAK1, NDRG1, TUBB2A, MGAT3, IGF2, PTGS2, FSTL3, CORO2A, SPAG4, RUSC2, TPBG, ACTG2, ARNT2, MYH9, PFKP, PIP4K2A, FLT1
